Gene lists read by software from the paper's tables and supplementary files (Rummagene). Names were converted to human gene symbols, whatever the organism studied; row order is not kept.

Genes (1092): ARB2A, MSL3, HLTF, HDAC8, NR2E1, TAF2, LHX1, NCOA3, SCAND1, ZNF366, ZNF668, CREG1, MED24, ASB5, TLE1, HIVEP1, HOXD8, ETV1, ZNF142, RBL1, POU5F1, HDAC9, TBX18, MTF2, THRAP3, HAND1, MAP3K10, NKX6-1, ZMIZ2, AIRE, POU4F2, GAS7, SMAD2, HOXD9, AHR, TRRAP, TFEC, POU5F2, TARDBP, ZNF132, GCM1, HDAC1, RAI14, GPS2, NFYA, ZNF154, BRF2, KLF17, NRARP, SATB1, MITF, CYLD, AGAP3, KDM1A, SAP30BP, RHOXF2, IRF7, ZNF3, SSBP2, CSRNP1, RNF20, FOXC1, GSC2, TRERF1, LMX1A, PRDM1, ING2, ZNF80, DMAP1, FBXW7, ZFP36L2, ZKSCAN4, ZNF93, MED23, TGIF2LY, GTF2E2, FOXD4, OTX1, NEUROD1, RXRG, MYB, LOXL2, GATA3, SOX3, ZGPAT, CSRNP3, DLX1, SMARCC2, REST, TP73, HES6, NMI, SOX15, HSF2, FHL5, ANKRA2, PAX5, BRDT, PHC3, ZNF367, PSMG4, HNF4A, SUV39H2, TCF7, ANKRD46, LEF1, ZNF213, HDAC11, ZNF274, SOHLH1, HOXB2, TRIM25, TFAP4, MEIS1, NPAS2, DMBX1, FOXL1, ZFP57, ZIC1, FOS, E2F5, ZFP36, CUX1, HOXB7, ANKRD55, SOX18, TAF9B, FOXO3, ATF5, MEOX1, NOCT, ATXN7L3, ETS1, NAB1, CTCF, NAT8, NFIC, KLF16, HLX, ABT1, RNF2, RNF25, JARID2, ARNT2, NOTCH3, NR4A2, IRF3, TOX2, MNX1, ZGLP1, SUB1, ZKSCAN3, PRKCB, MAFA, CLIP2, CREM, TAF7L, HDAC2, PRRX1, SIM1, ASB1, SALL1, GLI2, MYC, TANC2, NR3C1, IRX6, POLR3D, HDAC6, FOXP1, SSBP3, TADA3, VSX2, TFAP2C, PITX1, ESR2, TTF2, GMNN, RUVBL1, ZBTB42, EPAS1, TMEM121B, PAX8, KCNH8, TSC22D3, AATF, HIPK1, CASKIN1, CAND2, SAP30, FOXD4L1, ZNF488, SKIL, MNDA, BRF1, LDB2, RORC, GTF3C3, BCOR, ZNF157, BCORL1, ETV5, SOX8, LBH, OTX2, ZNF444, FOXE1, ZNF281, HIVEP2, CBX1, GPANK1, ELL3, TFDP3, NFE2L3, COPS2, KCNIP3, ZNF382, PAX1, SMARCD3, E2F6, ZHX2, CCNT2, AFF1, SOX13, CBFB, RPL7L1, PRDM16, CDX1, HIF1A, ZBTB35, DYRK1B, HOXD1, NR2C2, ELF2, HESX1, THRA, THAP7, SLC30A9, ERG, CDKN2A, CELF3, PATZ1, POLR2I, HEY1, BCL6, MEIS3, VAV2, ZNF445, THRB, ESRRG, PROP1, ZEB1, KDM4A, UBP1, ERCC6, NFIL3, HTATSF1, E2F3, ILF3, TAF12, LHX9, PHTF1, SUPT7L, GTF2H4, POU3F4, ANKRD26, GLIS1, ADNP, SLC26A3, FOXH1, GATA4, SMAD1, PSMD10, SP140, RBFOX2, NFIX, CAVIN1, MRTFA, PLAGL2, DCAF6, LHX8, IRX1, UBN1, SIN3B, IRF5, ZNF496, ENO1, LMO4, BAZ1B, PIAS1, DLX6, ZNF174, SCRT1, BARX1, NEUROD2, ST18, BHLHE22, ZNF175, NR6A1, DMTF1, ZNF350, ONECUT3, NR5A1, SRSF2, ELK4, LHX2, SMYD1, LYL1, KLF6, POLR3E, ZSCAN10, POU3F2, SNW1, EMX1, ZNF287, KLF11, SIAH2, MAML3, FHL2, SCML2, JDP2, MED12, MYBL1, HCFC1, BRD7, LCORL, GATA5, KLF2, DCC, KEAP1, NR3C2, ASB12, ZNF397, RBCK1, ZNF277, MESP1, NKX3-2, GMEB1, PHF5A, IRX2, CNOT7, ZKSCAN2, HOPX, IRX3, SPDEF, SHOX, HMGA1, FOXR2, MBD2, RNF4, SAP130, TFAP2B, ZFHX3, FOXJ1, ZNF148, ZNF253, TSHZ3, GLIS3, LPIN1, OSTF1, HIRA, DIP2A, BCL11A, PYCARD, TBX20, SMARCC1, ZXDC, NFIA, PTPN14, TBP, CNBP, HUWE1, MGA, TAF4B, TWIST2, MYNN, HIPK2, CRTC1, SKI, MAFF, PAX3, ZNF83, ELL2, TRANK1, ERCC8, SOX12, EPC1, GRHL2, RLF, ZFP36L1, PSMC3IP, DAP, DR1, IKZF2, KAT2B, VEZF1, FOXN1, MTDH, MIXL1, PBX2, POU5F1B, POU3F3, STAT1, TLE5, DMRT3, BARD1, ZNF136, GTF3C1, CBX3, SMAD5, CREBBP, SNAI2, BHLHE23, CHD5, MAFK, HDAC7, PIAS4, KDM5B, NCOA6, PTF1A, FERD3L, ZNF24, ZNF70, SOX11, PAX4, TFAP2D, ANKRD53, PKN1, ZRANB2, HMGN1, TBX22, NFAT5, GATA1, SMAD9, RAX, DMRTA2, ANKFY1, ZNF85, TRIP11, CDKN2C, ZSCAN21, EVX2, CDKN2D, ZBTB32, ASB4, IRX4, DMRTB1, LMX1B, ID3, ZKSCAN5, TBX21, DMRTC2, UBE2V1, GSC, HOXB8, NACC1, ZNF282, GTF2IRD1, UHRF1, HOXA1, ZNF117, HOXA7, BACH2, AR, ALX3, MED30, SERTAD3, PRDM2, PQBP1, GPBP1, HOXB13, SPZ1, SMAD7, IRF2BP2, SP4, POU2F2, ZNFX1, NR5A2, SMARCA4, JUNB, TLE2, TCF12, IRF1, SOX21, CITED4, MAX, FOXD3, MED15, MSC, NCOR1, NEUROG1, DLX3, POU2F1, POU3F1, ZSCAN2, KANK1, RCOR1, TADA1, GBX1, ANKZF1, KANK2, CREB3L4, KMT5A, ZNF33A, SOX1, FOXI1, FOXB2, HEYL, ANKS3, DLX4, NFKB1, NR1H2, TWIST1, RAD54L2, NACA2, E2F4, BATF3, ARID5A, TCEA1, WWTR1, FEM1C, HMGN5, ATOH1, VSX1, ZNF449, MSRB2, ZNF180, VGLL2, TEF, PHB1, ETV7, HOXA13, EDF1, ACAP3, SIM2, TAF5L, SSBP4, POU1F1, TFCP2L1, FUS, HOXA3, VAV1, SUPT6H, NR0B1, ASB11, NCOA7, MAK, MYBBP1A, NKX2-6, TFEB, SOX14, TAF8, NFKBIB, CDX4, TDP2, TFDP2, NRIP1, FOXD2, HNRNPAB, FEM1A, EHMT2, MTERF1, TLX2, HOXA2, GBX2, HOXB3, SIX6, IRX5, HES7, RBPJ, MSX2, INVS, PRPF6, CHURC1, PREB, ZNF45, HLF, HMGB2, NCOA2, COPS5, REXO4, C1D, EN2, USP22, BCL6B, DBP, NFKBIL1, SMARCB1, FOXK1, IRF8, NOTCH1, CRLF3, TBR1, FOXP4, NEO1, TGIF1, SOX2, MSX1, GABPB1, ZBTB25, ID2, HOXB9, TOB1, DLX2, SOX4, STAT3, TCEAL7, UBTF, FOXQ1, HOXD13, CDKN2B, GTF2B, GFI1B, SRF, ZNF18, REXO1, PLAGL1, RYBP, OSR2, FOXA3, PPARGC1A, ENY2, CEBPB, TAF11, FOSB, BARHL2, SLF1, FEM1B, ZNHIT3, HEY2, RFC1, CREB3, YWHAB, CDKN2AIP, KHDRBS1, NR0B2, POU4F3, CBX2, ZNF593, PRDM8, LBX2, CASK, ANKRD34B, TRIM24, BDP1, PURA, SNAI1, EID1, RFX2, SOX17, ZBTB17, AFF3, TCEA3, MEF2C, NACC2, NFE2L1, NKX2-4, GATAD2A, FOXB1, GLIS2, NCOA1, UBE3A, CUL2, ZC3H8, KDM3A, EVX1, CITED1, BTF3, ELOB, TGIF2LX, NR1D1, SQSTM1, KLF4, SMAD6, CIRSR, SOX9, HMBOX1, TP53BP1, ATXN1, UBE2K, RFX5, ZNF12, STAT4, ISL2, ZIC3, CEBPG, GABPA, TAF1L, RBPJL, CREB5, NIPBL, ATF3, UBE2L3, SEBOX, SP6, ZFP37, BATF, RUNX1, SRA1, SIX4, NPAS1, ARID1B, RORB, ZCCHC12, FOXN3, ZNF345, HES1, ANKRD45, DAXX, BHLHA15, PEX14, FBXO15, ZNF628, IKZF1, PRMT2, MAF, SHOX2, CRX, GTF3C4, TARBP1, TADA2A, PITX2, IKZF3, EAF2, SKP1, ZBTB38, REL, GATA2, TCF15, ZMYND8, SP3, SCML1, SUPT3H, ABRA, KLF9, ARID1A, ZSCAN22, MYEF2, ILF2, ZNF483, GCM2, ASB9, TP53, NR2F1, SMARCA5, TRIM33, SIX2, EN1, ZNF217, ETV4, NFKBID, LITAF, PHOX2B, TAF1, NRF1, BCL3, KCTD1, BARHL1, MIB2, UNCX, IRF2BP1, CIITA, PBX1, NFE2L2, TRIP13, TBX6, OLIG1, SMARCE1, HDAC5, ZEB2, HR, SRY, PRRX2, SNAI3, HMG20B, SPEN, BTG2, ZNF81, RUVBL2, TRIP4, SS18, ZNF394, ZNF135, GTF3C5, HOXD12, ARX, L3MBTL2, HSBP1, HNF4G, ZNF639, YWHAH, KLF13, HBP1, FOXF1, ESX1, EOMES, ONECUT1, KLF3, C1QBP, CEBPA, ZNF423, EGR1, ANKRD6, RING1, TGS1, PPARGC1B, ELF1, HELT, NOBOX, MYSM1, GTF2I, NKX2-2, BASP1, TULP4, HIVEP3, NR1I2, CDYL, ASH1L, EBF1, KIDINS220, MEF2A, RREB1, NKX3-1, USF2, VGLL1, RUNX2, NR2F6, POU6F2, SP2, TAF3, TLE4, BHLHE40, TCF21, ASH2L, MED6, MED27, IRF2, SIX5, CLOCK, STAT6, SATB2, SUPT5H, SUPT4H1, ZNF326, RAX2, TEAD3, CEBPD, NKAP, ZFP42, AFF4, FOXO4, ZFPM2, MNT, POLR1H, BNC1, RELB, CRYM, DDX1, NFATC2, ZSCAN12, SIK1, TRIM28, CCNE1, ZNF169, PML, NKX2-5, TAF1B, JMY, FOXE3, ZKSCAN1, HIF3A, CREB1, FOXC2, RXRB, ZHX3, MYPOP, NR2F2, HOXB5, TFB2M, HOXB4, TBX4, TFE3, DDX20, TCF19, JUN, TCF20, LSR, ZNF236, GATA6, MYCN, KLF10, E4F1, SND1, SOX6, ZNF438, GSX2, VAX2, PHF1, TBL1X, FOXI3, ZNF398, GLI3, ZNF90, NFYC, ASB6, HDAC4, TRPS1, FOXJ3, CASP8AP2, CALR, ZNF33B, ASB15, ZXDA, PHF12, YY1, EAF1, SNAPC5, RFXANK, NOC2L, SIX3, LPIN2, FUBP1, AHCTF1, HSF1, ZNF396, ELF4, NKRF, SAP18, TBL1XR1, NFIB, USP16, HOXA11, FOXL2, EGR4, DNTTIP1, RARB, TBPL2, HSFY2, FOXP3, SREBF1, HOXD10, STAT5A, MYT1L, RFX3, GRHL1, MEIS2, PCGF2, FEV, TFB1M, AEBP1, HES5, LMCD1, SOX5, RXRA, ELF3, DLX5, LHX3, ANKRD54, TULP1, PPARD, MESP2, SMARCA2, KLF7, GTF2E1, ANKIB1, TAF7, TLX3, LZTS1, GATAD2B, TCF4, DEPDC1, KLF1, ANKS4B, GTF2A2, BCL10, TBXT, HOXB1, MYOG, SNCAIP, SFMBT1, ZNF189, ASB2, HNRNPD, TAF1C, ZNF92, WWC1, SOX10, CITED2, SERTAD2, NPM1, ZFPM1, E2F2, HMG20A, ANKRD7, TCL1A, HOXB6, TFAP2A, NFATC1, TBX15, GTF2A1, BUD31, ATF6B, HMX1, PBX4, HOXA9, NR1I3, BLZF1, TAF6, MEOX2, PTTG1, TRIM32, SMAD3, TSHZ1, JAZF1, TCF7L1, EZH2, PURB, FUBP3, OLIG2, OTP, ZBTB7A, THOC1, RUNX3, TBX1, FOXP2, SBNO2, BPTF, RBPMS, SETD3, ATRX, DEK, BRD8, MTF1, MLXIPL, MAGED1, PLAG1, CTCFL, KLF15, FOXK2, MRTFB, NR4A3, OVOL2, ISL1, MYT1, HIC1, HAND2, PBX3, PROX1, ETS2, STAT5B, ZNF133, PPARG, GFI1, MED16, HOXD11, SMARCD1, FOXS1, SOX30, ZNF37A, ONECUT2, ELOC, FOXF2, PLRG1, NOTCH2, TCFL5, NOSTRIN, ZSCAN16, PAX7, ID4, SIX1, SMARCA1, IGF2BP1, TBPL1, NR1D2, NSD1, ZNF354A, NAA15, RFX1, ZNF14, TRIM27, CCNH, HNF1B, RBBP7, ZNF165, GMEB2, XBP1, MECOM, ZNF292, POLR3K, DNMT3B, CTNNB1, PFDN1
Column: 12864_2015_1793_MOESM3_ESM.csv--TF

Paper: PMC4528692
